Source: Rummagene, which extracts columns of genes from supplementary tables. Genes are given as human symbols even where the study used another organism, and not in the table's order.

Genes (746): GRIN2B, PRKAA1, PDE1B, EPHX1, TDP2, ABL1, BST1, JAK1, PSMB5, CHRNA3, XIAP, BDKRB1, MMP12, TACR2, PRKCZ, GC, NR1I3, G6PD, PSEN1, EP300, CHRNB4, ICAM1, BRD4, HTR1A, CTSK, HDAC9, ERBB4, CASP3, LIPE, MAP4K4, CA6, HDAC7, SSTR3, TPI1, PLA2G2D, GRIA2, NOS3, CFB, RGS8, WAS, IKBKB, FASN, SLC29A1, NPC1L1, TRPA1, NMUR2, ADK, MYLK, CA7, SEC14L2, PDE3A, SCN2A, EIF2AK3, FADS1, HSD17B2, CDK2, TMIGD3, MMP2, CPA1, NR1H4, ALPL, NPY5R, CREBBP, PRCP, AR, CSNK1A1, GRK6, BMP7, ADH1B, CLK1, MAOB, PRKCD, ADRB2, PIK3CA, HSD17B3, FGFR2, KCNE1, MCL1, PADI4, PDGFRB, FABP5, PNMT, NCOR2, CSNK1E, CTNNA1, BRAF, ESRRG, LYZ, PAH, SCN10A, FTO, SLC22A6, HCRTR2, OPRM1, MME, PIK3CD, DNMT3A, ITGB2, CYP1A1, MTHFD1, CA5A, FEN1, PDGFRA, AHCY, ANPEP, CCR5, MMP8, FBP1, ADORA1, PRKCA, VDR, PDE7A, FABP1, LTB4R, IL2, IL6ST, DPP4, KCNMA1, CDK9, CECR2, TRPM8, GPR55, HPN, HMOX1, BAZ2B, TYMS, KDM4C, KEAP1, ECE1, NR3C1, DUSP3, CHRM3, MTNR1B, RORA, SERPINA6, EIF2AK2, CDC7, SF3B3, LGALS7, FLT4, CYP11B1, ADORA3, HDAC3, QPCT, HDAC2, MTOR, TKT, MAPK1, AKR1B1, CYP2C9, SELP, CTSL, F3, BACE1, CAPN1, FCAR, PKM, BRPF1, CACNA2D1, PIM2, CBR1, EPAS1, GPR119, TYK2, CETP, GSTA1, BRD2, SLC16A1, HTR2C, CTSS, CDK5, CDC25B, MMP16, GUSB, PDE5A, RARB, PPP5C, CHRM2, ERCC5, FLT3, CTSA, HDAC4, MAP2K1, UGT2B7, PIM1, PTGS2, CYP2D6, CHRNA7, CXCR2, MPI, AURKB, TERT, HLCS, CHRNA1, DRD2, RXRB, GABRA5, ACP3, HRH3, CA2, CHRNG, GSK3B, TRPV1, CDK6, RPS6KA3, KDR, AKR1C3, PDE4C, HCRTR1, PRKACA, EPHB4, FKBP5, CA5B, DAO, ABCC9, ICMT, PTPN1, PI4KB, BCL2L1, EGFR, APOA2, HTR2B, ALPG, NR1H2, DRD1, CD81, CNR1, SLC13A5, CPA3, ERBB2, DDX6, WEE1, GABRA1, PNP, SHBG, ITK, HRH4, GSTP1, AURKA, PGGT1B, SRD5A2, STAT3, AGTR2, RASGRP3, CYP2C19, PDK2, NUDT9, PLA2G5, REN, HSD11B2, CCND1, TSPO, PRKD1, TLR4, NAT1, CBFB, RXRA, TREM1, LTA4H, SLC6A9, GPI, KDM4D, HSD17B11, CASP1, NQO2, CDA, CCR9, PSENEN, NAAA, IRAK4, CYP11B2, SRD5A1, CCND3, SRC, PSEN2, CDC25C, AZGP1, CHEK1, FLT1, KLKB1, MMP7, CA1, STS, CCNA2, NTRK1, CHRND, DAPK1, CA3, P2RX3, ESR1, CHRM1, BAZ2A, PARP1, PLK4, BMP1, EPHX2, OPRL1, TTPA, SLC6A2, NPR3, TTR, PIN1, NFE2L2, AMD1, SCD, CCNE2, HTR6, TNK2, NR3C2, TBXAS1, UBA2, BRS3, HDAC5, CPB2, CYP19A1, F7, PTPN2, B3GAT1, ALOX5, FPR2, SLC18A2, NOX4, GCK, HMGCR, CRAT, PRDX5, AHR, GABRA6, GCGR, HADH, LDHB, HNF4A, P2RY12, MAPK9, CRHR1, BCL2, GABRB3, RGS4, PTGES, ATR, TNF, ESR2, PLA2G1B, CAMKK2, PRKCG, AVPR1A, RAF1, UCK2, FNTA, SNRPA, VHL, GRM4, HSD11B1, SLC6A3, CHRNA4, PRKDC, CYP17A1, RTN4R, GRM2, CES1, FGFR1, AMY1A, KDM1A, AMPD3, PIP4K2C, TOP1, PGF, CCNA1, EBP, VCP, CLPP, DYRK1A, PPARA, FKBP1A, MTNR1A, FNTB, OXER1, CDC25A, NQO1, LCN2, RPS6KB1, ADA, HTR2A, PTGER3, GYS1, AVPR2, ODC1, CDK5R1, ACVRL1, RPS6KB2, PPIA, RHOA, AKR1B10, CTSG, ITGA4, KCNA5, DRD4, CA9, ADH1C, ADRA2C, PABPC1, ICAM2, HTR1D, CA13, MAPK10, ALOX12, PDE2A, TNFRSF1A, CSNK2A1, PLAA, AMY1C, ADH1A, CES2, SELE, ANXA5, PTGS1, CFTR, NMNAT3, ALOX15B, CHEK2, KCNH2, TRPV3, PCK1, ADRA1B, IGF1R, MAP3K8, PLA2G2A, ISG20, PTK2B, PREP, AKR1A1, GALK1, ELANE, PIK3CG, YARS1, TNKS, TLR9, NOS1, BACE2, MMP13, IMPDH2, PTGFR, TP53, LGALS7B, KIT, GABRA3, ADRA1A, SAE1, NCS1, AKR1C2, MMP3, TNNC1, CYP1A2, MMP9, ALK, F2, DYRK1B, ABO, CHRNB2, HK1, AOC3, PTPN6, TNKS2, PDK1, CYP1B1, CHRNB1, PTGDR2, PHLPP2, LIPG, APP, PRSS1, CSF1R, MCHR1, LRRK2, FHIT, CD38, PIK3CB, ST6GAL1, MAPKAPK2, SMO, CALM1, RBP4, LIPA, PRKCH, CHRNA2, RXRG, IDO1, JAK2, BMP2, PTPN11, FYN, NR1H3, AKT1, KDM5B, ANG, SIRT2, KCNQ1, F13A1, ADAMTS5, CHIT1, CDK8, RAC2, FAP, GLO1, RELA, OPRK1, HSP90AA1, ALOX15, SULT2B1, AKR1C4, TUBB1, PTGIR, JAK3, SLC5A7, RASGRP1, LNPEP, CFD, MIF, PLAU, MMP14, GPBAR1, PYGL, PGR, DUSP6, TYMP, RNASE3, PITRM1, TRAP1, PER2, BAG1, MTAP, PLG, PLA2G4A, ADRA2A, CDK4, HRH1, TUBB3, DHODH, CSNK1G2, NOS2, FAAH, CTRC, HRH2, CTSB, DAGLA, PARP2, APH1B, LCK, SERPINA1, SIGMAR1, ITGAL, ADRA2B, PDPK1, DBF4, ABCB1, MKNK1, CCNE1, CTSV, HSPA8, MAPK3, AMY2A, MGLL, PDE4B, POLB, CCNB2, CDK1, BDKRB2, STK3, MMP1, PTGER1, TOP2A, CLK4, SOD2, NPBWR1, CA12, ARF1, LYPLA2, AGTR1, GLUL, PDE1C, PHOSPHO1, GABRA2, PDE4D, FPR1, NEK1, NAMPT, MET, XDH, UPP1, GRM5, KCNK3, DAGLB, AURKC, ACHE, SYK, ENPP2, C5AR1, ALDH2, PTGDR, CCNB3, GRK2, SLC22A12, KDM5A, BCAT2, MSR1, EGLN1, DCK, UGCG, CCR1, ADAM17, CALCRL, FABP3, HTR3A, HDAC8, HSP90AB1, FDFT1, FFAR1, HSP90B1, PRKCB, IL6, CCNC, RARG, ACE2, POLA1, PLK1, HCK, TYR, YES1, OPRD1, REG1A, NCSTN, PLA2G10, KCNN3, CTNNB1, ERN1, MAOA, PDE4A, HDAC6, DUT, RPS6KA2, NISCH, KIF5B, CMA1, CSNK1D, PLA2G2E, KYAT1, PPARG, PLA2G7, C1R, MPO, PTGER2, KDM2B, TGM2, NR1I2, DRD3, CASP7, LYPLA1, PLEC, CASP8, CCND2, CCNB1, CHRM4, CXCR1, TRAPPC3, CA14, TGFBR2, IGFBP3, ITGA2, ROCK1, MAPK11, ROCK2, GSK3A, PDE3B, HTT, ADH5, ITGB1, BRD3, GPR84, DHFR, ACLY, APH1A, PTAFR, GSR, IMPA1, CNR2, MAPK14, SLC9A1, KIF11, EDNRA, HDAC1, PDE9A, QDPR, SULT2A1, SPARC, TGFBR1, PGK1, P2RX7, GABRG2, ACE, APCS, MAP3K14, PPARD, FABP4, BCHE, TAAR1, TK1, CA4, ASF1A, CHRM5, DNM1, F10, RARA, ALB, KDM4A, AMPD2, AMY1B, PIM3, PRKCQ, AKR1C1, CCKBR, RPS6KA1, SLC6A4, NUDT1, ADORA2B, CTSD, PNPO, KCNA3, CSNK1G1, PRKCE, HSD17B1, TBXA2R, ADORA2A, MDM2, GATM, PDE10A, THRB, SNCA, ABAT, RET, SORD, ABCG2, MAPK8, OGA, MAP3K5, ILK, CYP51A1
Column: Table_2.XLSX-AOF_targets-Targets; Table_2.XLSX-AOF_targets-All_Targets_of_AOF

Genes (153): ZFP57, YIPF5, ATP1A1, TRIM2, HNRNPA2B1, HLA-DQB1, RHCE, TAGAP, PDCD1, IFIH1, ELOVL4, ALPL, PON1, KALRN, SNCA, SLC17A1, GPD2, MPV17, CLCNKB, SLC17A5, PKHD1, AGL, GIGYF2, IL6, YARS1, PGAM2, ECE1, DNAJC13, HMGA1, REN, IL10, GBA1, GBE1, INAVA, TBX18, DZIP1L, EPO, WFS1, GNB4, SEC63, CD36, MUC1, GCK, HTRA2, ABCG8, SPINK1, SAG, SAR1B, PTPN22, PKD2, CTLA4, ITPR3, PSEN2, GARS1, CHN2, ECM1, ABCA4, DHX16, PPM1K, APC, POGLUT1, PROM1, SFRP4, IL23R, LPA, SMAD1, IL1RN, GYG1, HLA-DPB1, PDE11A, LMNA, SEC61A1, HLA-DQA1, COPA, IRF5, FARSB, PHOX2B, SH3TC2, VEGFA, IRS1, ADAM10, TBP, CCR5, MIA3, PBX1, UCHL1, DNAJC6, CX3CR1, CADM3, MTHFR, ADH1C, CHCHD2, MME, SLC2A2, DBT, HEXB, DSTYK, PLEKHG5, ENPP1, SUMO4, MFN2, PARK7, ZAP70, PINK1, ATP2C1, IGF2BP2, DNAJB11, NCF1, RHD, IRGM, SOD2, HSPB1, CAV3, FIG4, NEUROD1, ATG16L1, NCF2, GDNF, HTT, ABCB1, PDE8B, FOXD3, SQSTM1, HARS1, EGFR, PON2, BMPR2, HGF, TLR5, IL37, CLCNKA, RAB7A, KIF1B, PRKN, ARCN1, SP110, NOTCH2NLC, NOS3, PAX4, ZNF687, ABCB4, KLF11, APPL1, EIF4G1, ADAM17, ARPC1B, PPARG, HFE, BCKDHB, HOXD10, TNNI3K, MPZ, CAPN10
Column: Table_3.XLSX-DKD-OMIM_DKD

Genes (73): KLF11, SOD2, CTLA4, RETN, KCNJ11, PAX4, WFS1, CFHR5, TBC1D4, UCP3, DNAJC3, CAPN10, VEGFA, SLC41A1, GCK, TCF4, MTNR1B, CD151, HNF1A, MAPK8IP1, IGF2BP2, TCF7L2, AVP, IRS1, ZFP57, SPRY2, ABCC8, APPL1, IRS2, YIPF5, AKT2, SLC30A8, INS, MIA3, EPO, NEUROD1, ITPR3, HMGA1, AQP2, COL4A1, PTPN22, IER3IP1, MAFA, SPINK1, HNF4A, GLIS3, PON1, IL2RA, IL6, BLK, LIPH, IFIH1, CEL, SUMO4, XPNPEP3, PDX1, AVPR2, LIPC, COL4A2, ENPP1, HNF1B, TAGAP, PPARG, ACE, CCR5, IAPP, FOXC2, GPD2, INSR, HFE, IL1RN, HGF, SLC2A2
Column: Table_3.XLSX-DKD-OMIM_DN

Genes (1338): CFB, CYBB, CNR1, TUG1, LAMA5, IGFBP3, GATA6, EGR2, ABCA4, RIPK1, CCR5, CLEC16A, MAOB, RHO, PRKN, HLA-DQA1, BMP2, TBP, PYGM, RPGRIP1, CNTF, ITGAM, GCG, SETBP1, PMP22, NFAT5, NEFH, LITAF, SLC5A1, IL5, SLC4A4, PLAT, INS, COL4A1, TTC21B, SFTPC, CD40, HBA2, UCP1, CPLANE1, PDE6B, BLM, ATM, SLC2A1, BCKDHA, NEUROD1, PPT1, CCR6, TFAP2A, IFIH1, CHD7, MORC2, MLXIPL, WFS1, NDUFS2, IFT172, PLA2R1, KRT18, HARS1, CYP11B2, AQP1, MYBPC3, HP, AGT, CXCR4, SBF1, MAPK8IP1, CERKL, PAH, MPV17, BCL11A, PYGL, PKD1L2, HNF1B, HFE, SETX, PHEX, IGF2, LMNB2, TLR5, DCN, TF, MMP14, DKK3, FABP1, FTH1, AKT3, PTPN1, RTEL1, SLC12A1, CSF1, DYNC2H1, TG, FCGR3B, TRPM6, JAZF1, MAPK14, NDUFS4, HAMP, FANCD2, SQSTM1, ATP13A2, HLA-C, KIF12, NEK8, TYK2, HTT, S100B, WNT1, TNNI3, ABHD5, LBR, FAN1, TH, TGFB1, BTNL2, SOD3, AQP2, DKK1, F2, ERBB3, LCA5, FLNC, IFT27, GAD1, TULP1, CASP9, PLAGL1, TNFRSF11A, TRIP11, ERAP1, FGF20, PKHD1, MTMR2, TGFB2, GHR, LTF, IL21R, IFNGR1, CYP19A1, CFH, KCNJ1, EDNRB, HAVCR1, MSR1, CD274, TYR, PCK2, GUSB, CNDP1, GLI3, TERT, ZFYVE26, JAK2, TLR7, ATP7B, CCL5, IDUA, CYP2E1, DYNC1H1, MT-ATP6, COG2, SOCS3, OFD1, APBB1, NOTCH3, U2AF1, JAG1, IL18, GAA, FANCC, PRKACA, CC2D2A, MT-CO3, MTNR1B, IL2, SMAD3, MYH7, FGF23, SMAD2, SI, SLC2A4, SP110, CTSD, DES, MFN2, NCF1, IFT74, SIX2, CAV1, GAL, LOX, MT-ATP8, COL11A1, XBP1, CARD9, ABCC6, GC, GHRL, HMGB1, INSR, FAT4, SLC40A1, PAX2, ACTC1, ELOVL4, PEX26, LRBA, MTTP, LAMP2, RAC1, PDGFRB, CYP2C9, ITGB3, HPSE2, CDC25A, SOD2, GJC2, IL13, BLK, PKD1L3, ACE2, HMGCR, ALMS1, CR1, CYP1A1, ADAMTS9, CACNA1C, CYP17A1, IFT140, FARSB, DNMT3A, GARS1, ITGA8, B9D1, ERCC6, GPX3, BBS7, NF1, RNLS, COL1A2, GATA1, PSTPIP1, LIPA, SELP, FAS, TBC1D4, C3, CHRNA3, EIF2AK3, COL4A4, MT-ND1, NPPA, XPNPEP3, IFT54, RDH12, CHI3L1, RLIG1, SOS1, PCBD1, LCN2, GYG1, SMN1, TLR2, APOC3, SCN4A, SERPINE1, CYS1, NPC2, FGF8, FCGR2B, HSPG2, WNT9B, LRP6, IL2RA, KRT5, PIK3CD, SOST, KIF1B, CCL3, C12orf43, ARL6, TNFAIP3, CD44, PLIN1, PKD2, LTA, CD4, FOXP3, MYO7A, CCN2, NSD1, ENPP1, HSPA1A, IL10RA, CEL, PIK3CA, MMP3, AXDND1, SPG11, SLC19A2, FREM2, ADH1C, HNRNPH2, CYCS, STAT3, VDR, OPA1, ERCC2, MT-ND6, ABCC2, FLVCR1, CARD11, C9orf72, PEX7, AVP, PF4, NR1H2, DCAF17, ABCB4, TIMP3, MUC5B, PNPLA6, COL18A1, MUC1, FRAS1, GBA1, DCDC2, BRAF, TPO, WDR35, MT-CYB, ABCA3, EIF2B2, CYP3A4, DRD2, BEST1, NEFL, PRKCD, CD2AP, STAR, IL12RB1, SCAF4, PAX8, ACE, CD40LG, SP1, APOH, TAP2, TLR4, NGF, ANXA5, IL10, COL1A1, HLA-DPA1, APOE, CHAT, SPTLC1, GH1, MT-ND3, VCP, GP1BA, PCSK1, PLG, IGF1, TTC8, APOA2, SERPINA3, GDF6, VEGFA, GBE1, BBS4, CRH, PIK3C2A, YWHAE, HSD11B2, FIG4, MTHFR, CP, ABCB11, GSTM1, PHOX2B, TSPAN1, SYNJ1, BCHE, PIK3CG, CEP164, ISL1, ESR1, HBA1, FXN, H2AC18, FBN2, MMP1, NKX2-5, IL7, WT1, CD34, MBL2, TFAM, NEK9, MTR, LRP2, GSTT1, SH2B3, CYP27B1, CYBA, LHX1, IL12A, ST3GAL4, MSH6, PPARG, BICC1, BBS5, FOXC1, PARP1, TSC2, PRL, CASP8, SIRT1, MMP2, POMC, CFI, TBX4, HLA-B, SRC, BRCA2, RPL36A-HNRNPH2, ACVRL1, FOS, KCNH2, RPS27A, SMPD1, VCAM1, EYA1, SAA1, SST, MYO5B, TREM2, IRAK4, GATA4, ROBO2, BBS1, GNB3, AGXT, TLR9, GSK3B, MYO1E, PTPN22, PRKAA1, S100A8, HSPA4, HIF1A, ECE1, PLP1, IFT56, AGTR1, PTPN2, PDGFB, NBN, FLNA, APC, KLF11, NRG1, TLR3, DNAJC3, ARL3, BMP4, CST3, LIG4, PPARD, NEK1, SMARCAL1, CA2, COQ8B, SF3B2, PMS2, PROM1, SETD2, CYP21A2, HLA-DQB1, YAP1, EDNRA, MEF2A, SLC5A2, CCL11, ADAMTS13, ROBO1, IGF2BP2, TRAP1, DSP, EDN1, FGF2, HHEX, NPHP3, UCP2, HGF, CPT2, FLCN, USH2A, IL1A, COL11A2, IQCB1, NPC1, STK11, IL1R1, PAPPA, CDKN3, PDCD1, CLCN5, AKT2, KMT2D, ALK, RELA, MDM2, SLC22A12, CYP1B1, LMNB1, IGF2R, NRIP1, SLC25A4, KRAS, MEFV, SLC30A8, PHYH, TNFSF13B, GDF15, TCF7L2, FGA, KIT, FLG, GPX1, PEX6, HNRNPA2B1, ALG5, PNKP, NPHS1, KNG1, VIM, ERBB2, ADA, ANKS6, ADIPOR1, IRAK1, TBK1, TNXB, SCARB2, POLGARF, SLC9A3, SERPINF1, P2RX7, GALC, IL1RN, NAGLU, SPP1, MTRR, AMN, EPM2A, AFP, IL23A, GLIS3, ATP1A1, PEX1, CDH23, ATP2A2, BBS12, GRK1, PTH1R, PRKCSH, APOA1, CSF2, GJA1, PDGFRA, JAK3, MTOR, COL4A5, SLC3A1, MPO, SOX9, SELE, DNASE1, GLB1, CLCNKA, INPP5E, B9D2, AKT1, AKR1B1, ACP5, BBS10, SORL1, PLA2G6, ELP1, PFKM, RNF213, GLP1R, ACTN4, GSTP1, SALL1, MIF, SDCCAG8, CDKN1A, MAPK8, CDK5, CDKN1B, GJB1, NOS2, SNCAIP, ABCG2, NDP, POLG, ABCD1, HTRA1, UTS2, MB, RPGRIP1L, NPM1, ESR2, PRSS1, ASPA, KIAA0586, IDE, PNPLA3, MAPK3, HNF1A, COL17A1, EP300, FGF21, GRHPR, IL21, CBS, KCNQ1, SEC63, PRF1, OLR1, CDKN2A, AGL, ELN, AARS1, PRKD1, CYP3A5, UMOD, FKRP, NOS1, JUN, CD36, MCOLN1, MKS1, LRP5, MITF, NFKBIA, NAMPT, AXIN2, ABCG5, OCRL, F12, CYP27A1, CDKAL1, TFR2, PPARGC1A, ADRB3, HLA-G, TRPC6, PSAP, NHLRC1, PSENEN, ACTB, NTRK2, GUCY2D, PNPLA2, CISH, RBP4, CFHR5, UCHL1, ARSA, MYH6, IL17A, NOD2, CTNS, COPA, SERPINC1, IL6R, CFTR, TFEB, SLC22A5, SLC4A1, COQ2, CASR, HSD17B10, SCNN1A, PRPS1, GJB2, SOX10, ATP6V1B1, F11, LAMA2, CLDN19, FABP4, RHOA, TRPV4, ACTA1, TEK, FTO, CD14, DNAJC6, CRB2, COL4A2, G6PC1, PRNP, SLC6A3, ACTA2, PDK3, FGFR1, LRAT, PRKAG2, POLR1C, THBD, F8, SYK, ZEB2, APPL1, HTR2A, ABL1, MYD88, MAPK10, TMEM67, CAT, SLC29A3, DGKE, PSEN1, APLN, NARS2, HSPD1, ALG9, GLI2, PTGS2, GPHN, RLBP1, LAMB2, CD28, DNAJC13, PCK1, SLC22A2, NR1H3, DZIP1L, SDHC, SDHA, PMM2, FBLN5, CD163, IKBKB, PSMB9, TNFRSF11B, PSEN2, SLC2A9, CSF3, ERBB4, KIAA0319L, ADRB1, CETP, ABCA7, CD8A, AQP7, STX3, BRCA1, SURF1, KIF1A, MYH9, RRM2B, EIF2AK4, ADRB2, GLIS2, MFSD8, FXYD2, TRPS1, SAG, IFT80, EIF2B5, ARL13B, PTGS1, MT-CO1, LCAT, SMARCA4, F5, SCARB1, CUBN, RUNX1, PRKCA, FGFR2, MGAM, GRN, BMP7, IKBKG, RAG2, TGFBR2, NHERF1, TBX18, CD79A, PPP1R3A, SERPINA1, EMD, PBX1, YARS1, KRT7, MYH11, CFHR2, ELANE, AMACR, CTNNB1, SLC22A4, CRX, CDH1, CRYAA, JUP, NTRK1, MET, IAPP, MKKS, AVPR2, HEXA, LRP1, CYP2D6, MEN1, HSPA5, C4A, PHKG2, PAX4, MKI67, SH2D1A, COL3A1, FOXO1, DPP4, CHEK2, PKD2L2, CREBBP, IL15, WNT4, PTH, ADAM10, AHI1, SCT, SCN1A, EPOR, NOTCH1, WNT5A, TGFBR1, ATP2A1, CAV3, ALB, HRAS, COL2A1, CLN3, PCSK9, MVK, CTSB, NCF2, LDLR, ALDOA, PKD1, GNAS, TXN, SEC61A1, CLCN7, TNF, SOCS1, ZMPSTE24, NPHP1, CYP1A2, SNCA, ITPR1, FASLG, PARK7, DNM1L, RYR1, THBS1, AMBP, NDUFV1, LIPE, LIFR, TNFRSF1B, CELA2A, LPA, BAP1, CLDN16, CD80, IGFBP2, NEU1, FCGR3A, NCF4, SLC12A4, SPG7, MGP, MLH1, SGK1, CLCNKB, ITCH, TRIM32, RHEB, UGT1A1, MPZ, PHKA2, ICAM1, CHUK, PTPRN, KIRREL1, TARDBP, RAG1, ENO3, AIFM1, LEP, SOX2, EPAS1, PODXL, PTPN11, IGHMBP2, EPHX1, F9, GYS1, CCND1, GCK, NEUROG3, GATA3, FYN, APRT, USP8, CXCL12, GREM1, XDH, ZDHHC24, TSHR, CYP24A1, SLIT2, C4B, SDHD, GLA, IL23R, CCL2, TULP3, LRRK2, TAB2, PAX6, VWF, OXTR, SFTPA1, IL12B, NOTCH2, MMP9, AIPL1, CPT1A, SLC19A3, TYMP, PRMT7, IL6, PON2, TREX1, SORD, PRKAR1A, TP53, ADA2, IL2RB, IDH1, STXBP2, G6PD, CALCA, CDKN2B, RRAD, RPE65, TSC1, POMGNT1, FLNB, TNFRSF1A, ADIPOQ, SREBF1, ASAH1, NRAS, BBIP1, ICOSLG, MARS1, FGFR3, TAP1, BSCL2, WNK1, ITGA2B, STAT5B, PKD1L1, ATRX, IMPDH1, AQP4, KCNJ10, TAC1, CRB1, PLTP, AGTR2, ATXN3, COMT, GYS2, SLC19A1, APOC2, GAD2, BCL2, GFRA1, CXCL10, TBX5, FLT1, NLRP1, GIGYF2, REN, SLC34A1, TWNK, SLC6A4, SHBG, AGPAT2, MAP2K1, PEX2, CSF1R, IL4R, GDNF, FZD4, ADAM17, RBPJ, SUMO4, CFHR3, VPS13C, TCTN2, IFT122, PTCH1, SHH, NR4A2, F3, GCDH, CX3CR1, PSMB8, C5, HLA-DPB1, AIRE, ITPR3, GREB1L, CALR, APOA5, RET, TFCP2L1, KDR, CCK, PRKCB, PTEN, JAK1, L1CAM, MICA, DCAF8, ZFP57, LMNA, HBB, IL1B, NOS3, COL4A3, SLC37A4, ADIPOR2, BSND, LGALS3, FABP2, HNF4A, HLA-DRB1, CXCR3, SLC17A5, SLC34A3, APOB, MYC, TPMT, SLC12A3, ABCC8, DNMT1, S100A9, DDC, IGF1R, SLC6A19, GGT1, COL5A1, RB1, APOA4, PINK1, AAAS, IGFBP1, LEPR, GPD2, IL7R, APP, NPPB, KIF5A, GSR, ABCA1, BBS2, PRKCZ, EXT2, DSG1, EGF, LRRC37A2, DMD, HSPB1, APOL1, NR2E3, NKX2-1, AHSG, HDAC8, STAT4, CD46, VHL, GANAB, CDKN1C, SLC11A1, ATRIP, BMP6, DNAH8, HSP90AA1, KCNJ11, CEP290, FH, ABCB1, FTL, RPGR, RFX6, PEX10, CDK4, SMAD6, MED25, CNGB3, RARRES2, ALG8, EYS, TMEM216, EDN3, CHGA, MT-ND5, MME, ACTG1, BAX, KL, MYLK, GFAP, TTR, DSTYK, IL10RB, TRIM28, LPL, CCR1, EIF4G1, OGG1, PDE5A, PLA2G7, ABCG8, SMARCB1, TIMP1, NR3C1, SLC13A5, NOX4, KIF7, TTN, ITGA3, XRCC4, ANGPT2, DCTN1, RAB7A, FGB, OPTN, THBS2, ITGB1, ENG, FBXO7, HMOX1, PCSK2, SIX1, CREB1, GCKR, BCS1L, HSPB8, CXCL8, GPT, SMAD4, SBF2, F10, SLC7A9, PDE11A, DNM2, GPC3, SMN2, LIPC, IRS2, HLA-A, CACNA1A, IFT88, PPARA, SLC26A1, LMX1B, CRP, IFNA1, CCR2, IRF5, RUNX2, BDNF, PTF1A, MLC1, SLC2A3, PRX, CAPN10, HEXB, SFRP4, FLT4, SHOC2, KAT6B, NR1H4, RYR2, ADD1, GNE, BBS9, AOC3, IER3IP1, NPHS2, GCGR, SLC2A2, PECAM1, NFE2L2, TGM2, INF2, GDAP1, NPY, BGLAP, BRIP1, CYP2R1, NDRG1, DDAH2, PDX1, IFNG, UBD, TMEM231, ATP7A, MT-CO2, COL7A1, HPRT1, CDC42, GNB4, GAPDH, MECP2, IL4, PGF, SPINK1, INS-IGF2, AGER, RBPJL, RETN, STX1A, PALB2, EPO, ACHE, XIAP, EMC1, HSPA8, MT-ND2, BMPR2, TIMP2, CFHR1, SELL, PRPH2, CLU, FOXC2, ATG16L1, ALDH2, B2M, FLT3, TNFSF11, PKD2L1, IMPG2, SCN5A, CISD2, FCGR2A, ADM, CASP1, C11orf65, MAPK1, CHIT1, IFNB1, PRTN3, SLPI, NCSTN, ZMYM2, DICER1, IRS1, BACE1, NAGA, UCP3, ATXN2, HMGA1, FAM13A, WRN, INVS, NLRP3, DRD4, HAX1, MAPT, SDHB, HSD11B1, NFKB1, MC4R, NR3C2, EGFR, PKDREJ, CASP3, TFRC, PLAU, TNNT2, PIK3R1, MLKL, STAT1, FUS, MT-ND4, NPHP4, FBN1, LDHA, CACNA1F, CLCN1, SLC26A4, ALPL, HJV, DNAJB11, VPS35, F7, SOD1, PTPRC, SCO2, FN1, KCNJ5, APOC1, CTLA4, WDR19, ALOX5, HNRNPA1, MSH2, RAF1, PON1, AR, ACP1
Column: Table_3.XLSX-DKD-Genecards_DKD_-Relevance_score_20

Genes (147): GAD2, ADIPOQ, GCK, PTPN1, VDR, APOE, CP, SERPINE1, BLK, COL4A1, HNF1B, LIPC, COL4A3, IL18, FOXP3, CST3, VEGFA, LPL, NPPB, ENPP1, CD151, IRS2, RFX6, PTPRN, IGF1, AVP, BMP6, GAD1, PIK3R1, PTPN22, ITPR3, NEUROD1, CTLA4, TCF7L2, PRKCB, PAX4, PON1, HLA-DRB1, XPNPEP3, CDKAL1, CRP, APPL1, NOS3, PLAGL1, PCSK1, PPARGC1A, ZFP57, KLF11, RBP4, SLC19A2, NAGLU, LEP, HNF4A, COL4A4, IGF2, CD79A, AKT1, KCNJ11, SLC2A4, HLA-DQB1, AQP2, ABCC8, IL6, APOA1, SOCS1, GHRL, MTHFR, INS-IGF2, LEPR, GCG, RETN, WFS1, AGTR1, MC4R, WRN, REN, SOD1, AKR1B1, WT1, HNF1A, LCN2, FTO, GPD2, MAFB, MTNR1B, PPARG, MMP9, AGT, EPO, B2M, NPPA, AVPR2, KCNQ1, INSR, IL1RN, LMNA, SUMO4, AKT2, ADRB3, VCAM1, ALB, CAPN10, CAT, SOD2, IGF2BP2, IRS1, CXCL8, HP, HFE, SLC2A2, AGER, PDX1, CEL, IL2RA, ACE, ICAM1, CCR5, TNF, IFIH1, IL1B, COL4A5, STAT3, GLIS3, TGFB1, CCN2, APOB, CCL2, PTF1A, DPP4, SLC2A1, INS, UCP2, NPHS1, SPINK1, VWF, IAPP, SPRY2, EDN1, CDKN2A, SELE, IL10, C12orf43, SLC30A8, IGFBP1, UMOD, HLA-DQA1, NLRP3
Column: Table_3.XLSX-DKD-Genecards_DN_-Relevance_score_20

Genes (1381): LAMB2, ALG8, PHKA2, EIF2AK4, MYH7, MPZ, FANCD2, AOC3, ACE, RNLS, IGF2, KCNJ11, G6PC1, CSF2, HAMP, CA2, MTMR2, ELN, IL23R, HMGA1, FLNC, VCAM1, INF2, KIF7, OXTR, RHEB, DNMT1, ITGB3, ECE1, TIMP3, ADIPOQ, CSF3, ABCB4, APOL1, TAP2, ACTC1, DMD, UBD, TPO, COL2A1, PDE8B, C4B, PRTN3, FCGR2B, HSPB8, RBPJ, IL13, VIM, GPD2, RAG2, TBX4, PIK3R1, COL1A1, ITGA3, GPX1, AQP4, UMOD, CELA2A, PKD2L2, EGR2, PPARGC1A, SF3B2, F2, CD40LG, AIRE, BEST1, PRKAA1, GSK3B, TTR, ABHD5, NGF, FGF20, EDNRB, AGPAT2, EPM2A, CCK, DNAJC6, ABCC8, CCND1, PRX, AHSG, ATP2A2, DNAJC3, NPHP3, SMAD4, MT-ND1, BMP7, GCG, SAA1, IDUA, MIA3, FABP2, FAS, IFT88, GNAS, F11, CHGA, ACHE, ATP6V1B1, KMT2D, MCOLN1, FOXD3, HRAS, PLEKHG5, DNMT3A, IL1RN, HJV, CFHR3, TLR5, F7, TNNI3, GSTP1, MPO, CSF1, CFHR2, SCN5A, CYP3A5, TYK2, ANGPT2, NAGLU, KL, COL18A1, PPP1R3A, TUG1, LRAT, IAPP, SOD3, PARK7, TREX1, BCS1L, IQCB1, ERCC2, AMBP, SLC2A2, PEX7, IL12B, HSPG2, ARCN1, PDGFRA, IGFBP1, GNB4, FANCC, TGFB1, PRKCB, KIT, WNT4, KCNH2, ABCG8, CC2D2A, CCR6, IRF5, SOD2, FCGR3B, COL1A2, RPGR, CDKN2B, GATA3, ATXN2, MYC, PDE6B, NEFH, TBP, MAPK10, MT-ND6, XPNPEP3, NPHP4, CAV3, LAMP2, BBS9, ABCB11, F10, F9, SPG11, CXCL10, IL10RA, CSF1R, FAN1, TRPS1, BBS10, WNT9B, SLC19A2, HLA-B, ELP1, CASP1, NDP, LRP2, LPA, LRP5, MORC2, ITGA2B, RFX6, AR, HBA1, LCA5, PAX2, NOS1, SLPI, NSD1, IL10, EPAS1, RLIG1, CTNNB1, CDC25A, ALB, MAPK3, DSTYK, RUNX1, NOX4, TREM2, APOH, MTNR1B, INAVA, KNG1, INVS, FLT3, BMP2, TCTN2, SLC2A9, CCL3, PRF1, TNFRSF1A, GARS1, EIF2B5, HAVCR1, GLIS2, TNFSF11, PON1, EPHX1, TSHR, CDKN2A, TBK1, SH2B3, IFT172, SLC41A1, GHR, AVPR2, DCTN1, ALDOA, BMP4, NHERF1, CST3, MAPK8IP1, EXT2, CD28, CYS1, TRAP1, NTRK1, APOA2, ADRB2, DCDC2, GATA6, MEN1, FGF23, ACVRL1, TMEM67, MICA, BACE1, GYS2, SIX2, CRYAA, FAM13A, UTS2, CLDN16, ARSA, GRK1, CACNA1C, MARS1, SCT, LMNA, TLR9, NDUFV1, NFAT5, JAK1, HTRA1, MUC1, ACP1, CDKN1B, FH, TBX5, CNGB3, BCL2, CYP11B2, LMNB1, PCSK2, TGFB2, POLGARF, SERPINA3, TARDBP, MEFV, SLC6A3, TFEB, PLTP, XDH, MTHFR, IRAK4, PSAP, FTL, PTGS2, CYP1A1, HNRNPA1, MFSD8, SLIT2, CAV1, FLCN, SCN4A, IFNB1, LCN2, PPARA, FUS, MTRR, DNM2, PKD1L3, GCK, CD2AP, DPP4, GYS1, VHL, EPO, NPM1, MT-ND5, USH2A, OLR1, KIAA0586, ATRIP, S100A8, HSPA5, PRKCD, PTPN2, ADAMTS13, SLC34A1, SERPINC1, SLC17A5, COL4A5, SETX, EIF4G1, MTTP, ZFYVE26, ST3GAL4, UCP1, MYH9, TRPM6, MAOB, PRKN, GPC3, NARS2, CDKN1A, SMARCB1, PEX1, SORL1, IL23A, EYA1, GSTM1, PLAT, PKD1L2, FTH1, NFKB1, LAMA5, PRKAR1A, PTH, RRM2B, ABCB1, NCF4, HHEX, GDAP1, LIPA, BBIP1, EDNRA, TCF4, PNPLA3, SPRY2, CYBB, MAPK1, SOS1, FGFR3, APPL1, NOTCH2, FCGR2A, IL2RA, IL37, MMP14, AAAS, TULP1, APBB1, GDF6, NR4A2, PAX8, CLCN7, ADAM17, ADAM10, SAR1B, CPLANE1, GLI2, ABCG5, POLG, PCSK1, SLC7A9, KLF11, ACTN4, COL4A1, KIF12, PNPLA6, IL1B, TYR, SLC22A2, IL10RB, PNKP, SDHD, VEGFA, FLNB, CARD9, SPP1, CLEC16A, GNB3, NRAS, NTRK2, IL4, FABP1, GIGYF2, RDH12, RLBP1, TFR2, PRMT7, PFKM, ALK, LCAT, RPE65, GYG1, RBPJL, DES, TMEM216, TGFBR1, CFH, TRIM32, FBXO7, PRKCZ, TLR7, NR3C2, HLA-A, SFRP4, GC, ITCH, NPC2, TIMP2, DNAJC13, CLCNKA, IGF1R, SELE, MB, BSND, ABCA1, FBN1, RAF1, SEC63, CRH, PSTPIP1, PGF, HBB, SLC2A4, TF, PRL, DSP, APP, ITGB1, SERPINA1, FCGR3A, YIPF5, ABCG2, MT-ATP6, INS, LPL, FBN2, IFNA1, PGAM2, HSPA4, LIPC, RHCE, MDM2, IRGM, STK11, ALG5, TSPAN1, CHRNA3, CRB1, NEUROD1, MLC1, PKD2, TLR2, VPS35, COL17A1, PTPN11, HMGB1, APOA5, MECP2, KALRN, IFT54, SLC2A3, FIG4, IMPDH1, ACE2, GJA1, EMD, PKD1, ISL1, AVP, HSD11B1, NCF2, USP8, PDK3, PPT1, POMC, ITPR3, TSC2, COL5A1, CXCL8, ATP2C1, PODXL, NFKBIA, SHBG, SMAD1, CLDN19, ATP13A2, B9D1, ENPP1, ADA2, UCP3, AXDND1, MSR1, LAMA2, NRG1, MYO1E, JUN, TG, CYCS, HLA-C, AKT3, RBP4, WNK1, SP110, BAP1, PLAGL1, NFE2L2, MME, CLCNKB, TBC1D4, PHYH, COPA, CTSD, MAFA, DICER1, ABCA3, NPC1, GALC, HLA-DRB1, LIFR, STAT4, MYH6, CARD11, LTA, CD34, CRX, GATA4, GATA1, AQP1, SLC22A5, XBP1, CD44, CYP17A1, IKBKG, F12, C11orf65, GLP1R, SST, ICOSLG, SLC12A4, RARRES2, IDH1, PSEN1, ARL6, NEK9, NPPA, DZIP1L, PAPPA, PMS2, KAT6B, GDF15, ITPR1, CPT1A, TSC1, SDHA, COL3A1, PHOX2B, NCSTN, C5, CNTF, CD4, CASP9, NOS2, SPTLC1, SLC5A1, PINK1, PF4, HLA-G, SFTPC, ENG, GJB2, KRT18, KCNJ1, PKHD1, LRRK2, BBS12, TNXB, PDX1, APOA4, NPY, F3, PDE5A, ATP7B, POGLUT1, PDCD1, CERKL, WDR35, FABP4, TAGAP, HGF, SLC40A1, AARS1, LMNB2, TBX18, EIF2B2, TNFRSF1B, CUBN, LDLR, CDKN1C, SLC26A4, DCAF17, NPHP1, RYR2, CYP27A1, APC, ICAM1, ZDHHC24, HP, FLG, AHI1, LITAF, SMAD3, TFAP2A, IL2, AQP2, AGTR2, CEP290, SCARB1, HSPA8, HSD11B2, IFT140, MT-ATP8, ASAH1, TFCP2L1, PON2, TRPV4, IMPG2, CYP2D6, PLA2R1, NCF1, IFT56, CEL, IL15, HLA-DPB1, POMGNT1, WFS1, JAG1, CXCR3, CD151, KCNJ5, MSH6, CADM3, CYP19A1, NLRP3, SBF2, MTR, LMX1B, LTF, SDCCAG8, PLG, MAPK14, SLC9A3, GCKR, SLC13A5, PIK3C2A, BBS4, SLC22A12, ERBB2, IL21, IFNGR1, SYNJ1, PCK1, IL5, ALPL, SBF1, THBS1, CNDP1, AKT1, SHOC2, TAP1, LIPE, PALB2, RPL36A-HNRNPH2, SLC12A1, CTNS, ATP7A, GUSB, CP, KCNQ1, HEXA, ACTG1, GFRA1, HLA-DQB1, PPARD, GRHPR, NAMPT, GANAB, LIG4, AFP, RPS27A, COL4A2, RETN, CNR1, SCARB2, BTNL2, MGP, MITF, LRP6, NPHS2, MET, ABL1, KDR, NDUFS4, APOB, CEP164, ATP1A1, SOST, CCN2, MAPT, MT-ND4, FOXC1, NOTCH3, GLB1, CHUK, SLC37A4, CACNA1F, BDNF, CAT, FGF2, CALCA, IL4R, MYBPC3, AQP7, IGF1, CFHR1, PSEN2, MKS1, NPHS1, SPG7, GHRL, INSR, HIF1A, POLR1C, MIF, GCGR, STX1A, BICC1, RNF213, HMGCR, ITGA8, CISH, NKX2-5, SAG, PBX1, RHOA, APLN, AGXT, FGA, SERPINF1, UCP2, FGFR2, HPRT1, PCK2, PSENEN, MAFB, IL6R, NF1, IFIH1, ROBO1, MT-CO2, CCR2, ATG16L1, INPP5E, PECAM1, CYP24A1, SGK1, ABCD1, CHD7, COL11A2, BCHE, CYBA, APRT, OPTN, NEK1, RPGRIP1L, CBS, G6PD, SEC61A1, SOD1, ERAP1, MT-CO1, HSD17B10, CTSB, UGT1A1, CPT2, TIMP1, DKK3, TNF, APOE, IGFBP3, SOX2, BBS7, IFT27, CISD2, SOCS1, BRCA1, WRN, MBL2, S100B, PTPRC, MUC5B, ADIPOR2, PDGFB, WNT1, PYGL, MGAM, FLVCR1, SELL, BBS5, CFI, OGG1, SCNN1A, IL17A, COG2, KRAS, PPARG, JAZF1, AMN, SI, BBS1, KIRREL1, ERBB4, DHX16, ATXN3, FZD4, CD8A, PRKCSH, HNF1B, CHCHD2, DGKE, STAR, ITGAM, ABCA7, PPM1K, FGB, MED25, XRCC4, TXN, IER3IP1, DBT, PSMB8, RHO, KRT7, KIF5A, ACTA2, DDC, NLRP1, TNFRSF11A, PLIN1, MYLK, PTPN1, DYNC1H1, COQ2, ZFP57, MT-ND3, ZEB2, H2AC18, LBR, FRAS1, PSMB9, HARS1, PTGS1, AGL, RET, SLC19A3, FARSB, CASP3, MMP9, HOXD10, GH1, MYO5B, CLN3, CDK5, THBD, CXCL12, TRPC6, PKD2L1, ADIPOR1, CLU, SLC6A19, EPOR, AGER, BRCA2, YARS1, IRAK1, TWNK, HFE, TFAM, SMARCAL1, CCL5, HNRNPA2B1, PCSK9, IFNG, COL4A4, REN, AGT, ARL13B, EP300, PTPN22, SLC5A2, GDNF, ABCA4, HEXB, TRIM28, CYP2E1, IGF2BP2, OPA1, DCAF8, BLM, FKRP, ATP2A1, ENO3, TMEM231, IL7, TAC1, SLC22A4, CD274, FLT1, PMP22, PCBD1, EGFR, TNFAIP3, FOXC2, C12orf43, NHLRC1, PEX26, PRKD1, SLC25A4, MT-CO3, ERBB3, FN1, SLC3A1, KCNJ10, NDUFS2, EYS, FAT4, APOC1, MVK, GAPDH, MYH11, HNF4A, CASR, CASP8, TNFRSF11B, WDR19, SLC6A4, IRS1, DDAH2, PRKACA, PARP1, DCN, SMN1, PRKAG2, CD80, SMARCA4, IL1A, SMAD2, BAX, HSPD1, DSG1, CDKAL1, MKKS, DRD4, TGM2, GAL, NEFL, SH2D1A, ASPA, TNFSF13B, MYO7A, THBS2, PIK3CG, IL2RB, NDRG1, B2M, NR1H3, IL18, HNF1A, TH, PTCH1, S100A9, VCP, NEUROG3, AKT2, GLIS3, HSPA1A, BRAF, BCL11A, ALMS1, SURF1, GJC2, LDHA, CALR, SLC11A1, SMAD6, PTH1R, SQSTM1, PYGM, HSP90AA1, GAD1, GAA, CYP1A2, FOXP3, TTC21B, MC4R, SLC30A8, FYN, PDGFRB, CX3CR1, TPMT, PRPH2, STX3, NOTCH2NLC, KIF1A, DNAJB11, NR3C1, NKX2-1, TERT, SLC2A1, AMACR, SH3TC2, AGTR1, ANKS6, UCHL1, FXN, FASLG, CHEK2, TFRC, U2AF1, PLP1, LRP1, CDC42, BGLAP, CD79A, SELP, RUNX2, SCN1A, SIRT1, GSR, SETBP1, CCR5, F5, IL12RB1, PAX6, CYP27B1, CD163, CAPN10, IGFBP2, PRPS1, FXYD2, AIFM1, PIK3CA, RRAD, DRD2, ALDH2, MYD88, F8, BRIP1, APOC2, HBA2, IL7R, SALL1, SCAF4, PEX6, KIF1B, EMC1, CREB1, NRIP1, DNM1L, COL11A1, SMPD1, LOX, SPINK1, MLH1, TLR4, MTOR, ABCC6, SUMO4, DKK1, TYMP, GCDH, CHIT1, AIPL1, OCRL, HTRA2, GNE, VDR, CLCN5, PROM1, AXIN2, CYP21A2, BMP6, ELANE, ADAMTS9, ATRX, SDHB, MMP1, SERPINE1, CHI3L1, XIAP, FLT4, HPSE2, CD36, IFT122, CETP, HDAC8, NEU1, COQ8B, GLI3, LGALS3, ARPC1B, CDH23, NOS3, RB1, P2RX7, L1CAM, JAK2, CDK4, CYP2R1, IL1R1, RTEL1, IGF2R, TTC8, ADA, SOCS3, RELA, ELOVL4, ECM1, STAT5B, CDKN3, HLA-DQA1, BLK, C9orf72, TRIP11, RHD, C3, RIPK1, YAP1, FOS, BCKDHB, NOTCH1, CCL2, C4A, CTLA4, ROBO2, CREBBP, OFD1, ZMYM2, SRC, MKI67, FBLN5, NBN, PRNP, APOA1, CDH1, SHH, TTN, PEX2, ACP5, TULP3, FOXO1, VPS13C, CR1, SLC34A3, PIK3CD, FGF8, RAC1, GUCY2D, PTF1A, STXBP2, NR2E3, DNASE1, CYP3A4, SLC29A3, HSPB1, ALG9, SMN2, PHKG2, MEF2A, SLC4A1, EDN1, GLA, ADD1, ACTA1, NR1H2, SLC4A4, HLA-DPA1, WNT5A, SETD2, ANXA5, LRBA, MPV17, GPX3, LEPR, ESR1, CHN2, IKBKB, PMM2, EGF, PAX4, JAK3, TNNI3K, LRRC37A2, IL12A, SOX10, FLNA, IGHMBP2, PTEN, CD40, FGFR1, GBE1, MT-CYB, FGF21, AKR1B1, MFN2, ATM, SLC17A1, MMP2, SORD, ARL3, MLXIPL, APOC3, CCL11, CD46, ALOX5, HMOX1, RPGRIP1, CRP, SLC26A1, NR1H4, TLR3, PLA2G7, GPHN, STAT3, PRSS1, GPT, MMP3, GFAP, SIX1, PKDREJ, TAB2, EIF2AK3, YWHAE, ACTB, HAX1, B9D2, NEK8, ZNF687, CCR1, IL6, HTT, CXCR4, GGT1, MAP2K1, IDE, GREB1L, COMT, SLC19A1, ZMPSTE24, ZAP70, DNAH8, CACNA1A, JUP, PEX10, LIPH, TP53, SREBF1, IRS2, CD14, RAG1, TNNT2, TRIM2, VWF, LEP, BCKDHA, MLKL, GAD2, NAGA, DYNC2H1, GREM1, PNPLA2, ABCC2, PAH, INS-IGF2, CFB, IFT74, ADH1C, NPPB, IFT80, MAPK8, CYP1B1, EDN3, PDE11A, SYK, BMPR2, SCO2, IL21R, RAB7A, CHAT, CYP2C9, CFHR5, PHEX, SNCAIP, TEK, ADRB3, PTPRN, MSH2, COL7A1, GRN, BBS2, PRKCA, CLCN1, TGFBR2, HTR2A, SFTPA1, GP1BA, NOD2, GJB1, HNRNPH2, KIAA0319L, LHX1, GSTT1, TCF7L2, ADM, ESR2, SDHC, BSCL2, MT-ND2, PLAU, SOX9, SP1, STAT1, GBA1, ERCC6, RYR1, SLC12A3, PKD1L1, WT1, ADRB1, COL4A3, FTO, PLA2G6, CRB2, SNCA, KRT5, CFTR, FREM2
Column: Table_3.XLSX-DKD-All_Targets_of_disease

Paper: PMC11251962 (part 1 of 2)
